Paper: PMC8391162
Gene lists read by software from the paper's tables and supplementary files (Rummagene). Names were converted to human gene symbols, whatever the organism studied; row order is not kept.

Column: cells-10-02165.nxml--Gene
Caption: COL10A1, ACAN, RUNX2, VEGF and OC mRNA were synthesized by Microsynth AG (Balgach, Switzerland) (**Table 1**)  Human oligonucleotide primers and probes used for qRT-PCRCOL2A1COL10A1ACANRUNX2OCVEGFRPLP0
Genes (7): ACAN, BGLAP, COL10A1, COL2A1, RPLP0, RUNX2, VEGFA
